Paper: PMC6470456
Source: Rummagene, which extracts columns of genes from supplementary tables. Genes are given as human symbols even where the study used another organism, and not in the table's order.

Column: OMCL2019-9679731.nxml--Gene_name
Caption: the end of 30 cycles. The primers used in this study are listed in **Table 1**  PCR primers used in this studyHumanMMP1RMMP9COX-2FIL-6Hyaluronidase 2Hyaluronidase 4GAPDHMouseTYRTYRP1TYRP2
Genes (8): DCT GAPDH IL6 MMP1 MMP9 PTGS2 TYR TYRP1
